Paper: PMC10761489
Gene lists read by software from the paper's tables and supplementary files (Rummagene). Names were converted to human gene symbols, whatever the organism studied; row order is not kept.

Column: 204_2023_Article_3626.nxml--Gene
Caption: steps: denaturation at 95 ℃ for 2 min, followed by denaturing/annealing at 95 ℃ (**1**)  The primers used for RT-PCR detectionATF4ATF6XBP1TNF-αIL8HMGB1
Genes (5): ATF6 HMGB1 ATF4 XBP1 CXCL8
